Paper: PMC7836900
Gene lists read by software from the paper's tables and supplementary files (Rummagene). Names were converted to human gene symbols, whatever the organism studied; row order is not kept.

Column: main.nxml--gene
Caption: with multiple genes. Copper interacted with five genes: ICAM1, LIMA1, CFB, SOX9 and ZHX3 (**Table 4**)  Chemical-gene interactionsICAM1LIMA1CFBSOX9ZHX3NAMPTSPHK1PMLRPL7
Genes (7): LYPD1 ERAP2 EGR2 TMEM51 MARCO C1QA NRCAM

Column: main.nxml--Gene_Symbol
Caption: with multiple genes. Copper interacted with five genes: ICAM1, LIMA1, CFB, SOX9 and ZHX3 (**Table 4**)  Chemical-gene interactionsICAM1LIMA1CFBSOX9ZHX3NAMPTSPHK1PMLRPL7
Genes (9): ZHX3 RPL7 SOX9 LIMA1 NAMPT PML ICAM1 CFB SPHK1
